Gene lists read by software from the paper's tables and supplementary files (Rummagene). Names were converted to human gene symbols, whatever the organism studied; row order is not kept.

Genes (9): GATA1, GATA4, GATA3, MYC, STAT3, FOXO1, NFE2L2, CREB1, JUN
Column: fragi-03-935220.nxml--Transcription_factor
Caption: regulator genes from the list of differentially expressed genes after transcription factor gene perturbation (**Table 2**)  List of collagen and ECM regulator genes differentially regulated after transcription factor perturbation. KD = knockdown; KO = knockout; OE = overexpressionPRSS2 SERPINE1SERPINA7ADAM8ADAMTS4ADAM7CST6CELA2AADAM18CTSKBMP1CTSBMMP7ADAMDEC1CTSG

Genes (1022): ST14, ADAM29, WNT2, COL6A2, CTSV, LAMA4, HYAL1, F2, WNT8B, COL19A1, ANGPTL6, CTF1, IGFBPL1, SEMA4A, ADAMTS13, EPYC, FAM20C, CCL16, THPO, COL9A2, NELL1, S100A11, FGF22, MUCL1, LGI2, MMP21, CSPG5, HGF, COL7A1, IGFBP1, LOX, ITIH1, ANXA1, COL9A3, COL6A3, P3H3, CILP2, GDF9, GPC6, SCUBE2, ADAM2, HYAL3, FREM1, MUC2, BMP7, LEP, CXCL9, FGF4, COL23A1, ANGPT2, INHBE, CCL17, OTOG, AGT, COL2A1, CCN5, MEGF11, FGF13, C1QA, MMP16, BRINP3, LGALSL, PLXNB3, VWA7, VEGFA, MDK, CTSW, C1QTNF9B, IL7, VCAN, RSPO1, WNT3A, VWA5B2, MUC6, SEMA3B, MMP28, SEMA4B, AMBP, GDF1, MEGF9, CBLN3, F10, HPSE2, SERPINF1, COL8A2, GDNF, SERPINA5, ELFN1, WFIKKN1, CLEC5A, MMP11, WNT10A, VTN, WNT3, ADAM10, PLXDC1, DMBT1, A2ML1, EYS, VWC2, MMRN1, PODNL1, IFNE, SEMA5A, GDF15, LGALS2, IL15, CHAD, SERPINA6, GH1, LTB, TNN, VWDE, ZP1, CXCL3, MFAP3, LAMC1, CCN4, ADAM28, SERPINF2, PRSS12, KCP, FGF19, CBLN1, AMELX, SRPX, LPA, TGFBI, FGF8, ANXA10, MMP12, C1QC, LGALS13, SPON1, TLL1, CRELD2, CCL24, PZP, SPARC, ADAM11, P3H1, COL25A1, C1QL1, FCN1, MMRN2, PDGFB, SERPINE3, COL27A1, PLXNA4, COL4A5, SERPINC1, SERPINB7, IL3, SERPINB9, IL20, ADAMTS5, EGFL7, CELA1, HTRA4, FBN2, IL36A, CST6, OTOL1, F7, EFEMP2, MUC8, EGLN3, F13A1, C1QL4, GDF11, CBLN2, TNFSF12, TNFSF4, IFNA10, SEMA4F, CLEC12A, ADAM7, COL11A2, CXCL6, NTF4, LMAN1, IL23A, TGFA, PF4V1, IFNG, VWA3A, CSHL1, TGM3, OGFOD1, INS-IGF2, PRSS1, HRNR, CLEC2D, CD209, CTSL, ECM2, SLIT2, SERPINA4, LTBP3, BGLAP, ADAMTS15, CLEC2B, TSKU, CELA3B, NID2, CCL26, IGF2, SLIT1, MMP15, TGM6, PTN, COLEC10, ANXA4, BMP1, SERPINB12, NYX, ADAMTS14, COL4A4, MUC16, IL38, LIF, S100P, PRSS2, CST5, FRAS1, COL9A1, GLDN, CNTF, PI3, TNC, IFNA14, ADAM9, SEMA3F, LEFTY2, MMP24, ANXA7, BMP2, IFNA17, EGF, IFNA6, ADAMTS7, COL6A6, SCUBE1, BMP3, SFRP1, FN1, RSPO2, ADAMTS3, COL18A1, CCL4L1, IL16, SEMA6C, CELA2A, CCL4L2, EGFL6, SEMA3D, COL16A1, GDF5, FCN3, SPP1, COLEC12, COL4A3, LGALS4, LAMB1, SHH, FAM20A, CLCF1, FSTL1, CXCL13, KNG1, INHBA, MMP25, COL20A1, CCL8, KAZALD1, FGF5, C1QTNF7, PLXNA2, ABI3BP, COL21A1, FASLG, ANGPTL5, NTN5, INHA, PRSS3, AREG, OMD, ADAMTS12, SERPING1, IGFBP4, CELA2B, PDGFD, MMP1, HPX, HSPG2, ITIH6, REG1B, WNT9B, NTN1, PF4, PRG3, SEMA3A, SDC2, COL26A1, CTSK, IFNA7, ESM1, FNDC7, SRGN, FGF12, ITIH2, ADAMTSL2, WNT4, FGL1, SLPI, CHRDL1, WNT11, GDF6, OGN, NCAN, COMP, CHRD, TNFSF8, CCL22, MGP, FCN2, CFC1B, RSPO3, PAPPA2, POSTN, IBSP, TGFB1, SEMA4D, S100A16, LGI4, CTSC, ANGPTL1, SERPINA9, EFEMP1, LRG1, S100A4, NRG2, LGALS7, IL1A, CCL18, ANXA8L1, IL36RN, IL4, VIT, MUC3A, PGF, ELSPBP1, CSH1, COL1A2, C17orf58, SPARCL1, HAPLN3, C1QTNF3, WNT8A, EREG, IL17D, IL17A, ZP4, ADAM21, CLEC6A, ANXA8, ADAMTS17, SERPINA7, IL22, WNT6, HYAL4, CSPG4, SDC4, SEMA3E, HBEGF, REG3A, S100B, CLEC3A, TGM5, FGFBP2, IL25, BSPH1, C1QTNF9, CLEC19A, HMCN2, FLG2, FGF11, P4HA3, LTA, CCN1, BRINP2, KERA, GPC5, SERPINA1, CCL3, LAMC2, SULF1, PLXNB2, LGALS9, S100Z, ADAMTS6, NPNT, TIMP1, CSTA, CPN2, MATN2, RSPO4, CRISPLD1, INS, IL17F, HTRA1, TNFSF13B, CXCL12, HAPLN4, IHH, CST11, SERPINB4, WNT7B, CRIPTO, PXDN, FSTL3, CTSS, EMILIN3, FLG, MFAP4, ADAMDEC1, EGLN1, FNDC1, ELANE, XCL1, BCAN, S100A14, FREM2, MUC19, CTSZ, MEGF6, CLEC2L, THBS2, IL17C, ADAM8, LGALS9B, IL13, DHH, MUC1, LAMA2, GRIFIN, FGF17, LGALS12, NTNG1, S100A9, PRG2, NRG3, COL1A1, CLEC18C, IL5, COL5A1, COL28A1, ASPN, CST2, CCL3L3, PAPLN, NRG1, ITIH5, TGM7, COL6A5, SERPINA2, IGSF10, SERPINB11, POMZP3, PAPPA, ADAMTS1, KITLG, REG1A, SEMA6A, COCH, LAMA5, CRNN, FGF9, SERPINB2, ADAM30, OPTC, CD109, OSM, CST4, HCFC1, LAMC3, PDGFA, SEMA7A, ANGPT4, HMCN1, IGF1, LUM, COL17A1, CXCL11, IGFALS, DPT, FBLN5, MUC7, IMPG1, CCL15, FBN3, ADAMTS19, INSL5, PSPN, EDIL3, CSH2, IFNB1, WFIKKN2, ANXA13, ANGPTL4, CXCL10, IL34, ACAN, SEMA3G, BMP10, IL37, GAS6, ADAMTSL4, COL5A2, MBL2, MMP23B, COL11A1, IL18, MFAP5, INTS14, PARM1, PXDNL, EBI3, SBSPON, PCSK5, S100A2, EGFL8, CLEC14A, CLEC4M, ZFP91, PRELP, SEMA4G, COL3A1, CSTL1, LGALS1, MUC4, ADAMTS18, CCL23, BMP6, CCL7, PIK3IP1, WNT10B, IFNK, FGF1, PRG4, REG4, SMOC1, CCBE1, COL12A1, MFAP2, VEGFC, LAMA1, C1QTNF4, WNT5A, F13B, IL36B, VWA1, PDGFC, MMP8, PAMR1, CCL14, IL1RN, SPAM1, SRPX2, ARTN, MUC5AC, IGFBP3, CCL5, CCN6, SCUBE3, IFNA1, GH2, ADAMTS10, CST3, LGI1, SFRP4, HYAL2, IFNA4, GDF3, RELN, TIMP4, HAPLN1, INSL6, IL2, LAMB3, ANGPTL2, INHBC, ADAMTS8, MUC12, FBLN1, MUC15, CST8, CCL1, CTSH, MUC21, PLOD3, ADAMTS16, RPTN, ANXA9, CLEC7A, CLEC12B, COL5A3, C1QTNF5, ITLN2, MMP7, MMP19, VEGFD, FGF14, CLEC9A, INSL3, S100G, FGF21, CFC1, ANXA3, CELA3A, WNT7A, SFTPA1, FMOD, CXCL14, HTRA3, LGALS8, WNT5B, VWA5A, SERPINB13, C1QTNF2, KY, F12, COL4A1, SFTA2, LAMB2, ELFN2, EMILIN2, LOXL2, FGFBP3, COL6A1, IL9, C1QL2, LOXL1, COL10A1, WIF1, NTF3, SDC3, C1QTNF8, MATN1, ADAMTS2, HRG, VWA5B1, SERPINB5, CRELD1, CLEC1B, PLXNA3, P4HTM, NTN3, CXCL2, BMPER, OVGP1, VWC2L, CTSD, ISM2, CX3CL1, SERPINA11, FGF2, MMP2, MASP1, IFNA5, EDA, BMP15, SEMA4C, OIT3, FRZB, GPC3, PLAT, CXCL8, HMSD, CHADL, S100A7A, CXCL1, CXCL5, MXRA5, PLXNB1, ADAM22, FGG, VEGFB, PLG, SLIT3, ZPLD1, CCL4, MEGF10, SERPINE2, SERPINH1, ANGPTL7, SPOCK1, TIMP2, CLEC4F, NGF, ITIH4, IFNA13, EPGN, SERPINB10, PLOD1, S100A5, ADAM18, ITIH3, CCL28, BMP4, BMP5, ANOS1, LMAN1L, FAM20B, MUC22, ADAMTS9, CCL21, ADAM17, GREM1, SMOC2, IGFBP6, AEBP1, SPOCK2, ZP3, COL13A1, IL24, MMP27, TECTB, FGF10, MFGE8, NID1, LGALS3, SERPINB1, CRLF3, GDF10, P4HA2, SERPINB3, MATN4, CCL2, TIMP3, SEMA5B, S100A3, FGA, IL12A, MMP13, MUC5B, IMPG2, S100A6, CLEC4C, BMP8A, FGF6, HPSE, SERPIND1, TGM4, TNFSF14, CTSG, COL22A1, SERPINE1, TNF, ASTL, SFTPA2, FGF16, S100A13, CST7, DCN, LGALS9C, PPBP, LGI3, CCL11, AMH, AMBN, S100A8, CST1, PLXNA1, FGB, CLC, CLEC10A, COL14A1, CCL27, TGFB3, MEP1A, MEP1B, CCL25, TNR, DSPP, CLEC2A, A2M, OPRPN, SFTPB, CLEC1A, ADAM20, REG3G, MMP14, SFTPD, CDCP2, THSD4, HAPLN2, TPO, IL26, HABP2, CTSB, S100A12, ADAMTS20, TECTA, GPC1, NTN4, NELL2, ADAM15, ADAMTSL1, ADIPOQ, WNT2B, WNT16, ZP2, GDF2, LAMA3, IGFBP5, FGF3, IGFBP2, FBLN7, IFNW1, COL15A1, S100A7, MUC20, IFNA2, ANXA11, CRHBP, C1QTNF6, ADAM19, EGLN2, TLL2, CLEC4E, GDF7, WNT1, SERPINI2, MMP3, CST9L, SFRP5, CSTB, CBLN4, SFRP2, NRG4, HCFC2, CTSE, VWF, DMP1, SERPINB8, XCL2, IL36G, FGF20, C1QTNF1, CPAMD8, MUC13, CLEC3B, IFNA21, ADAMTS4, CTSO, SPON2, SNED1, VWA2, CLEC17A, THBS4, TINAGL1, MMP26, BMP8B, MSTN, PLAU, P3H2, VWCE, CSF3, MUC17, MATN3, SFTPC, IFNA16, CSF1, CLEC18B, TSPEAR, LTBP1, NRTN, CTHRC1, SERPINA10, CILP, GPC4, GPC2, IGFBP7, ELN, TNFSF18, SEMA3C, LAMB4, IFNA8, MMP9, CST9, AMELY, SEMA6B, P4HA1, CCL19, CRISPLD2, HHIP, ADAM32, TGM2, COL24A1, THBS1, CCN2, LTBP2, S100A1, ANGPTL3, CLEC4A, COL8A1, SULF2, SPOCK3, PCSK6, CRIM1, NODAL, NDNF, SERPINB6, ADAMTSL5, FBN1, FGL2, CLEC4G, CCL13, LOXL4, LOXL3, MEPE, LTBP4, IL10, F9, MASP2, FBLN2, FLT3LG, PLXNC1, PCOLCE, MMP20, SDC1, ITLN1, EMILIN1, TGFB2, COL4A6, TNFSF9, IL1B, ADAM23, ANXA6, TMPRSS15, PLOD2, FST, SEMA6D, TGM1, IL17B, PLXDC2, SERPINA12, PRL, ADAMTSL3, MMP10, LGALS16, TNFAIP6, CTSA, BDNF, SVEP1, CTSF, SERPINA3, CHRDL2, INTS6L, CLEC18A, THBS3, TNFSF10, LEFTY1, BGN, AGRN, FGF18, FNDC8, EMID1, ADAM33, MFAP1, FGF23, S100A10, CCL20, BTC, ANXA5, TNXB, OGFOD2, COLQ, EGFLAM, PCOLCE2, IL6, IL11, PLXND1, ADAM12, INHBB, NTNG2, IL12B, VWA3B, FREM3, LGALS14, CRLF1, PODN, TNFSF13, WNT9A, TNFSF15, EMCN, C1QL3, MST1, COLEC11, ISM1, SERPINI1, TCHH, ANXA2, CLEC11A, CLEC4D, HGFAC, IL19, FGFBP1, ECM1, TCHHL1, CSF2, TINAG, NGLY1, COL4A2, C1QB, FGF7, TNFSF11, MMP17, EPO, MEGF8, ANGPT1
Column: DataSheet1.xlsx-list_of_matrisome_genes-Gene_Symbol
Caption: Click here for additional data file

Genes (88): COL9A3, ADAMTS2, SLIT3, LAMA3, BDNF, LTBP3, RELN, CTF1, ADAMTS3, CPN2, ELFN1, P4HA2, CREB1, COL1A1, CTSZ, SEMA4G, CLCF1, WNT8B, CXCL5, ANXA6, CCN1, ELFN2, SEMA6A, ADAMTS1, PLOD3, ADAMTS17, WNT10A, CCN2, PLXNB2, OGFOD2, MUC5B, FN1, NELL2, SEMA4C, LTBP1, EREG, LGALS1, SEMA3B, CRELD1, HPSE2, SCUBE1, HYAL3, KCP, CTSL, COL13A1, COL5A1, LGALS9, ADAMTS5, SPOCK1, MUC19, HSPG2, COL17A1, SEMA4B, WNT1, ADAM11, PLXNA4, CXCL11, GDNF, LOXL3, EGF, SEMA5A, PIK3IP1, FGF7, TIMP3, PLXDC1, IGFBP6, SULF2, MMP14, MMP9, PLXNB1, PAMR1, GDF15, HYAL2, FRZB, THSD4, ZFP91, EGLN3, MEGF8, SPOCK2, COL16A1, COL15A1, MUC6, WNT7A, ITLN1, ADAMTS20, ASTL, BMP7, SERPINB13
Column: DataSheet1.xlsx-TF_direct_targets_matrisome-Matrisome_genes_that_are_direct_target_of_longevity_transcription_factors
Caption: Click here for additional data file

Genes (10): CELA2A, TSKU, SERPINA5, PLG, SEMA4B, SERPINA9, IFNK, IGFBP1, FOXO1, F10
Column: DataSheet1.xlsx-TF_direct_targets_matrisome-Unnamed_1
Caption: Click here for additional data file

Genes (43): MMP15, CCN5, IGFBP4, TNFSF18, IL10, MEGF8, LAMC1, EREG, MEPE, GDF15, FOXO3, S100P, CCN2, ANXA11, ANXA2, MMP17, ADAM19, SERPINA11, ITIH3, NTN1, SFTPD, PIK3IP1, THBS1, CTSO, PAPPA, OIT3, FLT3LG, BTC, TNFSF8, HPSE, VEGFA, LEP, EBI3, ADAM17, P3H1, FGF3, CRIM1, COL2A1, PLXDC2, CCN1, MFAP3, S100A10, SULF2
Column: DataSheet1.xlsx-TF_direct_targets_matrisome-Unnamed_2
Caption: Click here for additional data file

Genes (198): TGM2, HGFAC, PRSS12, IL16, INHBC, COL4A2, GDF15, SEMA5B, LIF, MUC6, CCL25, COL24A1, MMP15, CTSZ, COL2A1, ANXA6, OGFOD1, FLT3LG, P4HA1, EMCN, IL13, C1QTNF9, PLXNA1, PLG, CLEC17A, S100A6, FAM20B, LGI2, INSL6, PLXNA2, TGM1, CCL18, EGFL8, RSPO4, NTN5, PCSK6, COL15A1, FGF5, CSF3, EREG, IGFBP6, ANGPTL6, DHH, NTN4, COL4A3, HAPLN2, SLIT3, CPN2, CTSF, MFAP2, NTNG2, ANXA3, FCN3, LPA, WNT3, SEMA4B, SCUBE2, SERPINB1, TGFB1, COL9A1, NTN3, PLXNC1, ANGPT1, CDCP2, CTSB, EMILIN2, COL1A1, GDF3, COL22A1, ADAMTSL5, COL5A3, TCHHL1, ADIPOQ, EGLN1, KY, NYX, VWA5A, S100A3, CRLF3, ECM1, MST1, OIT3, NTN1, CSPG4, SFRP5, TNFSF9, COL18A1, INTS6L, LAMC3, PLXNB2, CXCL8, SEMA6A, P4HA2, CCN4, IL4, FRAS1, RELN, IFNB1, VWA5B2, VIT, VWCE, MMP8, COL5A1, HPSE2, CTSS, CSF2, IL2, IL15, ANXA9, ADAMTS14, SEMA6C, LTBP1, MBL2, ANGPT4, FBLN7, NRG3, PLXDC2, FREM1, MMP27, WNT4, CELA1, ADAM11, EGLN3, CTSE, VWA7, COL4A4, HCFC2, MUC1, PODNL1, ZP4, CTSL, CCL23, TNFSF10, EGFL7, GATA1, MMP14, ANXA11, SCUBE1, CD109, MUC20, IL10, ADAMTSL4, TGFA, PLXNA4, COL27A1, SERPINH1, EPGN, EYS, CTSD, IL12B, MASP1, COLQ, SVEP1, HSPG2, EMILIN1, BMPER, CCL17, HPSE, IFNW1, IL17B, EMID1, MEGF11, SDC3, CRISPLD2, LGALS1, MUC13, FGF23, BMP10, IL3, NRTN, COL12A1, HTRA3, COL23A1, FBLN2, S100A4, WNT3A, THBS1, INHA, THSD4, FGF6, VWF, ADAMTS17, ADAM19, S100A5, FNDC1, INTS14, CTSC, TNR, PAPPA, FMOD, ANXA4, WNT11, MUC2, SERPINB9, LOX, TINAGL1, OPTC, WFIKKN2
Column: DataSheet1.xlsx-TF_direct_targets_matrisome-Unnamed_3
Caption: Click here for additional data file

Genes (234): TNF, CCL25, GATA2, MUC3A, IFNA14, EFEMP1, HMCN1, PLXDC2, CLEC6A, MEGF6, COLEC11, ITLN2, TLL2, VWF, CCL17, TNFSF10, HHIP, PCSK5, IL4, FAM20B, IL12B, ADAMTSL4, COL18A1, WNT6, DHH, PLAT, SNED1, LGALS7, LTBP1, TINAG, FGF7, THSD4, VIT, TGM4, NTNG2, COL26A1, EGFL7, EMCN, IL12A, CXCL2, LGALS3, DSPP, FLT3LG, TNFSF18, IFNA5, CCL28, MUC6, SERPINB2, TPO, ANGPT2, SERPINH1, GDF10, OPTC, COL19A1, TNR, CD109, SEMA3D, SVEP1, ADAMTS9, SERPINB6, IL10, CXCL5, HGFAC, ANOS1, COLEC12, MUC2, SERPINE1, FNDC8, CHRDL2, PLXNA1, CTSB, ADAM23, SEMA4D, HCFC2, LAMA4, EPGN, COL25A1, MGP, COLQ, SPARC, PCSK6, VWA5B1, ADAM11, MFAP4, LGALS1, NID1, COL23A1, CTSS, SERPINB12, CCL5, IGFBP1, LOXL4, MMP8, SDC3, COL1A1, FGF3, FBLN2, C1QTNF9, TSKU, FBN1, RSPO4, SCUBE1, FSTL1, C1QTNF6, TIMP3, CLEC4G, CXCL8, THBS1, IL20, TNFSF15, PLXNA2, C17orf58, IL13, SEMA3F, IL3, NTN3, TGFB1, ADAMTSL2, ADAMTS6, PLG, PLXNB3, XCL2, PDGFB, TGFB2, SERPING1, PRG2, CSF2, RELN, S100Z, FRAS1, ANGPT4, IL34, VWCE, IGFBP3, TGM6, NTN1, EMILIN2, TNFSF14, CSF3, COL9A1, CLEC17A, ADAMTS4, CSF1, SEMA6A, COL5A1, TGM2, SLIT3, CXCL12, CILP, OTOG, CDCP2, VWA7, ADAM19, TLL1, P3H3, PIK3IP1, LGI4, IL6, SEMA4F, ADAM18, SFRP5, LGI2, CCL1, EMID1, TINAGL1, HAPLN3, ADAMTS3, LEFTY1, EGLN3, MEGF9, P4HA2, LEP, C1QA, SPP1, MEP1A, IL1B, ADAMTSL1, ADAMTS5, LAMB1, GDF6, FGF5, S100A11, FGF6, CSPG4, VWA5A, OIT3, CRISPLD2, ANGPT1, COL4A5, INHA, COL27A1, WNT3, HAPLN2, ADAMTSL5, ADAMTS14, ANXA3, CELA1, HSPG2, IGFBP4, BMP8A, FGF23, ANXA11, IL16, CCL26, MMP2, TGM1, GDF2, LAMB3, CLEC4D, MMP10, MATN1, GAS6, PLAU, MUC13, GDF15, SDC4, TGM3, MUC20, PF4, IGSF10, S100A4, LTA, NTF3, CLEC1A, FBLN1, FN1, SERPIND1, MEPE, EGFL8, TNFSF8, CCL7, HPSE2, MMP24, WNT3A
Column: DataSheet1.xlsx-TF_direct_targets_matrisome-Unnamed_4
Caption: Click here for additional data file

Genes (38): PLOD1, SPARCL1, SPOCK3, CCL1, CST11, CCN2, AMBP, SULF2, LGALS3, WNT7B, INSL5, FMOD, TNF, FASLG, FGF1, PIK3IP1, WNT2B, LAMB2, LAMC1, GDF15, SMOC1, ZFP91, COL4A1, FGF2, P4HA2, MUC20, CTSF, COL17A1, ADAMTS5, CCL22, MMP19, GATA3, IL25, MFGE8, VTN, NELL2, CXCL14, IGFBP4
Column: DataSheet1.xlsx-TF_direct_targets_matrisome-Unnamed_5
Caption: Click here for additional data file

Genes (50): TIMP3, COLQ, MMP27, SVEP1, P4HTM, FGL1, GDF6, ANXA7, ADAMTS5, IGFBP5, ADAMTS8, SEMA3A, PCOLCE2, CST3, LTBP3, LTBP4, KAZALD1, FGF12, CRISPLD2, LTA, ANXA11, SDC1, FGF18, GAS6, NDNF, EMID1, LTBP1, COLEC12, ZFP91, HYAL2, ADAMTS6, IHH, HRG, COL4A4, THBS1, TGM2, FBLN2, CTSA, ANGPTL6, INHA, COL12A1, IGFBP4, TGFB2, GATA4, WNT11, ADAMTS15, ADAMTS1, TNF, PIK3IP1, IGF1
Column: DataSheet1.xlsx-TF_direct_targets_matrisome-Unnamed_6
Caption: Click here for additional data file

Genes (20): EGLN3, PDGFB, INHA, IGFBP3, PLOD2, LOXL2, P4HA1, ANGPTL4, GDF15, CCN6, HIF1A, S100P, S100A10, P4HA2, DPT, PXDN, SEMA4B, BMP4, INHBA, CCN4
Column: DataSheet1.xlsx-TF_direct_targets_matrisome-Unnamed_7
Caption: Click here for additional data file

Genes (102): ESM1, NTN4, INHBA, REG1A, PRSS12, COMP, COL22A1, SEMA5A, ANGPTL1, IL17C, IGFBP4, TLL1, CCL2, COL6A3, TMPRSS15, VEGFC, ANXA10, NTF3, COLEC10, ADAMTS18, NTNG2, P3H2, PXDN, FGF19, PLXNA4, PLXNB3, COL4A2, GPC3, CD109, TPO, HTRA3, PRG2, PLAU, CSPG5, NTNG1, LGALS9, REG3A, ADAMTS1, IGFBPL1, LOX, BRINP3, GPC6, SPOCK3, FGF5, IMPG1, MMP14, AGT, ADAMTS12, ADAM12, SERPIND1, LTBP1, FASLG, BMP15, FNDC8, ADAMTS5, INSL3, ADAMTS2, LEP, JUN, HYAL4, IL6, S100P, ADAM23, SLIT2, IL2, ADAM30, COCH, FGF13, MEP1A, ZP4, SERPINE1, PLXNB1, COL12A1, CTHRC1, LAMA1, SPAM1, PAPPA, MMP16, COL4A1, FAM20B, IL7, SHH, FGF18, REG1B, GPC5, BMP8A, CCL11, VWF, LTBP3, GDF1, CRLF1, BMP3, ITIH2, MST1, LOXL4, COLEC12, CRIM1, CCL7, GPC4, TNC, F9, TNFSF13B
Column: DataSheet1.xlsx-TF_direct_targets_matrisome-Unnamed_8
Caption: Click here for additional data file

Genes (163): LAMB1, SFRP1, VWA1, EGLN2, HTRA1, CX3CL1, FGF12, MEGF11, TGFB2, COL6A1, PLOD1, THBS3, RELN, CCN1, SHH, FGF18, MMP16, ZP3, MMP14, MEGF9, CRLF1, HYAL2, IGFBP5, SERPINE2, LEFTY1, ST14, NRTN, COCH, NTNG2, HYAL1, BMP4, ADAM19, EBI3, IGF2, CD109, OGFOD1, COL8A2, CCL27, SCUBE3, IGFALS, CFC1, FAM20B, ARTN, COL18A1, ANXA2, PDGFA, ADAM17, MMP15, ANXA5, GDF3, AMH, LGI4, IGFBP2, FGF3, FGF8, SEMA6B, CSTB, ANXA11, CST3, WNT11, WNT8A, ADAMTS4, DHH, ADAM23, NID1, CTSW, BMP7, BMP2, COL5A1, COL2A1, ANXA8, NID2, SPP1, LTBP2, ANXA7, PLXNB1, SPON1, EMILIN1, COL4A1, LAMA1, BMPER, C1QTNF7, F12, PLOD3, IL15, NTN1, KLF4, CXCL14, LMAN1, MDK, WNT1, GPC4, EFEMP2, CBLN3, SULF2, GPC1, SERPINA3, FN1, COL4A6, CXCL12, MFGE8, ADAMTS18, VEGFC, MMP17, SEMA4B, VWC2, BMP8B, EMILIN3, COL4A2, SEMA6A, SERPINB5, LAMB2, CSTL1, HYAL3, TNFSF13, LGALS8, CRLF3, INHBB, WNT6, SEMA3F, ANGPTL2, CSPG5, NODAL, SDC3, HCFC1, SERPINI1, FBLN1, GDNF, VWA2, CRELD1, LOX, SDC4, THBS1, NTF3, CRIPTO, COL6A2, PDGFC, MMP11, COL4A5, TGFB1, GDF15, S100A14, CBLN1, COL14A1, SMOC1, ANXA9, LEFTY2, P4HA2, LAMC2, WNT4, BDNF, CSPG4, WNT3, THBS2, P4HTM, SLIT2, MFAP3, MASP2, LGALS3, WNT7B, SERPINB6, C1QL4, BMP8A
Column: DataSheet1.xlsx-TF_direct_targets_matrisome-Unnamed_9
Caption: Click here for additional data file

Genes (305): F2, IL11, MFAP2, AMBP, SBSPON, SERPINB9, ELFN1, FGF21, SCUBE3, GDF9, S100A3, NTN1, NTNG1, SDC1, EGLN3, PTN, SEMA3G, CLCF1, CLEC2D, XCL2, SPON1, HYAL1, PDGFB, ANGPTL4, ADAM12, CLEC11A, ANXA11, ADAMTSL1, PLXNA2, SFRP2, WNT10A, SCUBE1, CXCL9, ADAMTS19, SEMA3D, FNDC7, IL23A, IGFALS, MMP9, SERPINA10, POSTN, TGFB1, IFNA5, THPO, HAPLN2, MMP10, SPOCK3, F7, CTSD, PDGFD, FGF18, SLIT2, COLEC12, SERPINB11, CXCL12, PLXDC2, TIMP2, FGF22, VWC2, ADAM17, ADAM15, ADAM8, ANGPTL1, COL28A1, C1QC, IL6, GDNF, ZP4, RSPO4, PIK3IP1, ADAMTS20, LMAN1, MDK, SULF2, IGFBP5, PDGFA, CCN4, LGALS9, ADAMTS5, COL25A1, C1QTNF8, TGM5, MMP25, ANXA4, PLXDC1, EGLN2, WNT10B, ADAMTS13, BDNF, MMP24, SDC2, BMP2, PCOLCE2, P3H3, COL1A1, MMP23B, NID2, HTRA1, LTBP2, THBS4, MYC, TNFSF11, ZFP91, LMAN1L, HABP2, EDIL3, SERPINA6, CRISPLD1, SFTPD, BMP8B, MFAP3, COL27A1, GDF6, WIF1, CCN1, HHIP, DSPP, ADAM29, TNFAIP6, MMP28, CTSL, PLG, CLEC5A, CTF1, MMP7, GDF15, FGF23, TSKU, ANXA10, SEMA4D, LAMC1, LGI2, FGFBP3, SMOC2, ST14, VEGFA, PGF, IL24, CCL2, TNXB, SFRP4, NTN4, MEGF10, LOXL1, LGALS2, CCL21, COL4A2, BRINP3, OGFOD1, BMP1, LTBP3, TNFSF10, CSPG5, NPNT, CBLN1, EMILIN1, MATN1, REG1A, AMH, MEGF6, CRISPLD2, TNFSF18, CX3CL1, FST, ANXA8, WNT6, ADAMTS4, ANXA7, CHRDL2, FLG2, TGM6, CCL17, S100B, TNFSF4, SERPINA1, CST3, THBS3, CST7, CTSZ, CPN2, THBS1, LAMB1, ANGPTL6, SLIT1, WNT7B, SEMA3A, P4HA1, SEMA5A, EGFL7, ADAMTS17, GPC3, CTSA, COL20A1, ITIH1, SEMA5B, GPC2, TGFB2, LOX, S100A13, ADAMTS8, SHH, WNT2B, WNT1, IGF1, HCFC1, SMOC1, VWDE, COL16A1, BMP7, PCOLCE, INTS14, INSL3, LTBP1, PRL, COL13A1, FCN3, ELANE, GPC6, WFIKKN2, ANGPTL2, ELN, LEFTY2, IGF2, ADAMTS1, IL12A, MEGF9, COL5A3, CCL22, COL9A2, MMP2, ADAM23, NTF3, CLEC4D, WNT2, ADAM9, IGFBP2, CCL3, PODNL1, NGLY1, BMP4, HYAL2, SEMA4F, ADAM2, BRINP2, MUC5B, THBS2, ADAMTS7, TMPRSS15, ZPLD1, INSL5, NRG3, COL18A1, FGF5, COL6A1, WNT11, FGF8, IL34, FN1, COL5A2, MATN4, PLOD3, NRTN, EPYC, RSPO3, INHA, PRSS3, PLOD1, ADAMTS16, WNT5A, IBSP, IGFBPL1, ADAMTS2, COL15A1, CLEC3A, CXCL11, OGFOD2, MUC2, GDF3, ADAM18, MMP21, IL25, FBN1, FGF3, PLXNA4, ANGPT4, PRG2, SEMA6A, SCUBE2, CRLF3, ADAMTS10, LTBP4, IL5, F13B, GPC5, LGI4, COL19A1, LOXL4, PRSS12, SERPINB6, COL9A1, COL5A1, VWF, LOXL3, NELL2, COL24A1
Column: DataSheet1.xlsx-TF_direct_targets_matrisome-Unnamed_10
Caption: Click here for additional data file

Genes (103): BMP6, COL25A1, CSTB, IL15, GPC5, CCL8, VEGFC, COLEC10, IGFBP7, ADAM17, BMP8A, WNT5A, ADAM23, ADAM22, SERPINF1, PAPPA, SEMA6A, GDNF, TGFB2, CLEC1A, FGF10, DCN, PLXNA2, WNT7B, SFRP2, FGF11, TINAG, SEMA4A, LEFTY1, MMP7, TNC, COL1A2, LGALS3, SPARC, MATN2, LAMA4, CILP2, MEGF11, CXCL5, CRELD1, VEGFA, ANGPT1, SERPINB9, COLEC12, LAMA2, CST6, INHBB, SEMA6D, FN1, NFE2L2, CTSO, COL4A1, HABP2, COL8A1, MEGF9, ECM1, COL5A1, NRG3, SULF1, XCL2, SERPINE1, SEMA3E, ADAMTSL4, IGF1, TSKU, HAPLN1, SCUBE3, CCL1, CRIM1, SERPINA12, AREG, EGLN3, IL12A, VCAN, PLXDC2, ANXA1, CTSB, PDGFC, AMBP, MUC20, GPC6, LAMC1, IL7, CSF3, COL14A1, BMP4, SLPI, ADAMTS6, TGM3, FGL2, BTC, CTSC, OIT3, FGF7, NPNT, IGFBP3, LAMC2, P4HA1, VWA5B2, KITLG, BMPER, FGF23, RSPO2
Column: DataSheet1.xlsx-TF_direct_targets_matrisome-Unnamed_11
Caption: Click here for additional data file

Genes (135): LAMB3, CSF3, COLEC10, SDC4, TNC, RELA, CCL23, SERPINE1, FGF8, SLPI, FSTL3, IL23A, CSF1, PAPPA, PLXNB2, CXCL11, VEGFC, ITIH2, EBI3, CSF2, PLAU, IL11, IFNB1, BDNF, LTB, CTSS, CXCL1, CLCF1, LAMB2, TSKU, CXCL6, THBS2, CTSB, HSPG2, LTA, CXCL8, IL17A, IL10, SERPINH1, CCL17, IL12A, CXCL9, MUC1, INHBA, LTBP4, IGFBP2, EPO, MMP1, SERPINE2, CCL5, WNT10B, PRL, IL12B, CXCL5, IL1B, INHBE, ZFP91, ANGPT1, IL2, TNFSF10, CCL22, LRG1, MMP9, LGALS1, S100A13, IL15, PI3, CCL1, S100A2, CXCL3, SPP1, TNF, HPSE, TNFSF15, IFNG, SERPINB8, MUC17, IL6, NGF, CCL11, AGT, SERPINA3, IL7, IL17F, TNFSF13B, EFEMP2, LGALS3, DMP1, CCL20, FASLG, TLL1, MDK, AMH, BMP2, MUC2, MMP3, TGM2, SERPINA1, TINAG, BMP4, FN1, S100A6, HGF, TGM1, ECM2, TNFSF13, IL9, CXCL10, SEMA4C, IL13, THBS1, S100A10, CCL4, COL1A2, S100A3, IGFBP1, CD209, C1QTNF6, NRG1, CXCL2, PDGFB, CCL28, ANXA7, S100A4, ADAM19, SERPINB1, IL1A, BGN, SRGN, CTSL, KITLG, IL1RN, INTS6L, CCL19, CCL2
Column: DataSheet1.xlsx-TF_direct_targets_matrisome-Unnamed_12
Caption: Click here for additional data file

Genes (252): IHH, PLXNC1, NPNT, SEMA3E, IL38, SERPINA6, SERPINI2, IFNG, INTS14, PLAT, LGI2, COL5A3, TGFA, PLXNB1, WNT9A, SHH, FRZB, SERPINE3, SERPINA10, IL17F, CBLN1, MBL2, WNT3A, IL3, ADAM21, LEP, C1QA, EGLN3, COL11A1, FGF9, BMP7, SFTPD, ECM2, KAZALD1, IL1RN, ADAM23, TNFSF10, LMAN1, MUC13, RPTN, CTSF, ADAM20, OTOL1, IGSF10, SNED1, CXCL11, BMP5, LGALS2, IFNA14, ADAM32, SLIT1, CCN5, MMP16, REST, ADAMTS13, PDGFC, DCN, CBLN3, TNC, MATN1, COL6A6, BRINP3, TSPEAR, TMPRSS15, COL7A1, PDGFD, ADAMTS2, SEMA7A, SLIT2, SULF2, P4HA1, GLDN, P4HA2, LAMC3, ADAM7, COL9A2, FBN2, ADAM11, SCUBE1, ANGPTL3, SERPIND1, OPTC, IL4, CRELD2, TGM4, PARM1, TCHHL1, BCAN, ANGPT4, RELN, IFNA4, SRPX2, NELL2, TGM2, PLXNA4, FGF18, IFNA2, WNT7B, SFRP2, EFEMP2, INHBB, COL8A1, PDGFB, ASPN, CBLN4, FGF14, DPT, MEGF10, BRINP2, ADAM29, PZP, MFGE8, OTOG, SEMA5B, FGG, FNDC1, NRG4, THBS2, COL18A1, CXCL10, IGFALS, CST11, LGALS3, ADAMTSL1, ADAMTS4, COL13A1, VWC2L, COL17A1, TNR, IL22, TLL1, KY, BTC, CCL1, WNT1, NTN5, ADAMDEC1, ZFP91, ANGPTL6, PLOD3, ARTN, CCL2, WNT8B, GPC3, SPOCK1, LIF, REG1B, XCL1, KERA, ADAM12, VEGFD, COLEC10, SEMA6A, VEGFA, REG3A, LOX, SPOCK3, SERPINA5, FGFBP3, EDA, SBSPON, IL7, SPON1, LAMB3, COL11A2, BMPER, LGALS9, COL4A2, NRG3, IL17D, PLXNB2, FGF12, PLXNA1, CXCL9, NCAN, ANXA4, IL11, CLEC11A, WNT2B, CSH1, BMP2, FGF20, FAM20B, LAMB2, LOXL4, MASP2, CD209, LMAN1L, COL6A5, ELFN2, FBLN2, MMP24, CHRD, TLL2, SEMA4F, PPBP, NDNF, PLXNA2, COL16A1, P4HTM, ZP1, EMILIN1, COL22A1, ELFN1, AMELX, VWA3B, ANGPTL7, ADAMTS20, CBLN2, SPAM1, SEMA6D, BMP15, CLEC1B, F12, CELA2A, IGFBPL1, PAPLN, LAMA1, C1QTNF2, PLXDC2, WNT11, VWA5B1, ADAMTS16, ADAM2, NRG2, FGB, GAS6, NTN1, BMP1, CLEC6A, EMCN, HAPLN2, EDIL3, S100G, BDNF, NRG1, CX3CL1, TSKU, NELL1, IL34, MFAP3, OGFOD2, CST8, C1QL2, EBI3, COMP, CLEC4F, CCL17, MEGF11, CSTL1, VTN, PTN
Column: DataSheet1.xlsx-TF_direct_targets_matrisome-Unnamed_13
Caption: Click here for additional data file

Genes (331): SMOC1, BMP5, IL10, WNT4, VWC2L, FAM20B, BRINP2, FASLG, MFAP1, OIT3, CTSS, MMP25, IGFBP3, IL12A, VWF, NRTN, SERPING1, MMP13, SPOCK1, HPSE2, HGF, STAT3, ADAM11, ANXA10, IL19, CLEC1B, LGI2, OPRPN, PLOD1, CSF1, ADAM18, NTNG1, CCL28, TNFSF14, SEMA7A, TNFSF11, IL1A, SEMA4C, PXDNL, THSD4, LTBP4, THBS2, SNED1, EDIL3, RELN, VWDE, TECTB, THPO, PDGFA, GPC5, SPARCL1, MMP20, FBLN2, PLXNC1, WNT5B, COL13A1, CXCL12, TPO, BDNF, COL14A1, SERPINE2, IL15, GDNF, FBN1, ADAMTS19, CRHBP, C1QTNF9, TGM2, CXCL2, CRIM1, SERPINE1, HTRA1, CLEC10A, EPYC, CLEC12B, INTS6L, EGLN3, WNT6, ADAM23, COL24A1, SERPINB3, ADAMTS18, TNFSF8, ABI3BP, INHBA, SEMA3C, RSPO2, ANXA4, CLEC14A, S100A11, IL6, MATN4, CLEC18C, TLL1, PAPPA, IL7, TNFAIP6, FBN2, PAMR1, CLEC12A, TSKU, CCL19, SERPINA1, PLXNA4, MUC20, ADAMTS10, LEP, MEGF9, IL16, SEMA5B, TGFB3, MBL2, PLXNA1, LIF, LAMA5, ELN, SEMA4D, ADAMTS3, GDF15, HAPLN1, C1QTNF1, ADAM7, ANGPTL1, CHRD, NELL1, CLEC2L, MMP23B, COL27A1, WNT2B, LMAN1, FGF9, IL24, EGF, LAMA3, BMPER, MMP24, PLAT, EPGN, MEGF11, SCUBE3, EGFL7, COL4A3, NGF, ADAMTS6, COLQ, PTN, S100A10, F13A1, COL6A1, NTN5, WNT8A, IL22, POSTN, MMP9, COL4A6, FGF10, SFRP5, VEGFA, S100A16, EFEMP2, ADAM9, CX3CL1, CTSZ, SFRP2, CCN2, ADAM10, FGA, ADAM12, MDK, IGF1, VWC2, CCN6, A2M, LEFTY2, NRG3, CCL5, MMP21, WNT7B, COL11A1, MEP1A, SERPINB7, IBSP, WNT7A, EMID1, ADAMDEC1, CCL3, LAMB1, PZP, ADAMTS17, PDGFB, SBSPON, FNDC1, LGALS4, CD109, MMP28, TCHHL1, IGFBPL1, CCL17, SEMA3D, TNFSF15, LGALS12, COL17A1, COL8A2, IGFBP2, F12, P4HA3, ADAM29, CTSO, LAMA4, TSPEAR, EMILIN2, NRG2, CRISPLD2, SERPINA3, WIF1, WFIKKN2, S100A7, CNTF, NID2, SULF2, FRAS1, SLIT3, SDC3, XCL1, PLXDC2, VWA5A, WNT11, FGF19, PLOD2, SPOCK3, COL6A5, ADAMTS4, IFNG, CCBE1, THBS1, COL16A1, ADAMTS12, SDC4, ADAMTSL5, SEMA4F, ADAMTSL1, HHIP, SEMA5A, COL23A1, CRELD2, HPX, ADAMTS20, GDF11, PCOLCE, MFAP5, IGFBP7, SEMA4B, NELL2, NRG1, TNFSF9, EFEMP1, ESM1, OSM, ADAM22, KNG1, ANXA1, MUC1, SERPINA11, PCSK5, COL12A1, IL5, KAZALD1, CHRDL2, CPN2, CBLN1, LAMC1, LAMB4, BRINP3, FGF14, SERPINF2, VEGFC, SPOCK2, COL22A1, SFTPD, PLXNA2, PDGFC, NTN4, ELFN1, LTBP1, PGF, LAMA1, GPC6, VTN, WNT10A, COL21A1, WNT5A, GLDN, LTA, SHH, COL26A1, ADAMTS16, LEFTY1, LGI1, EYS, FRZB, LAMC2, FGG, FN1, FGF12, IMPG2, CST7, ANXA3, GDF6, MMP15, ADAMTSL4, LGALS13, VWA3B, KY, CCL8, IGSF10, CRIPTO, FREM1, ADAMTS9, TNFSF4, ZPLD1, FGF13, SFRP1, LAMA2, KITLG, CBLN4, IL1B, PARM1, SLIT2, SERPINI1, GDF10, TIMP3
Column: DataSheet1.xlsx-TF_direct_targets_matrisome-Unnamed_14
Caption: Click here for additional data file

Genes (51): P3H2, CDCP2, CTSH, PLXNB1, STAT5A, SERPINB5, ADAMTSL3, LGALS12, OPRPN, SFTPD, COL16A1, LGALS8, OIT3, ECM2, COL24A1, SEMA6A, CX3CL1, C1QA, LAMA4, OMD, SERPINE1, IL15, IGFALS, SERPINA11, TNFSF15, PDGFD, IL34, FAM20A, FGFBP1, SERPINB6, ADAMTS6, MFGE8, MUC1, GDF5, CCL2, CTSC, FLT3LG, TNFSF8, MUC15, SEMA3E, S100A8, OGN, SEMA3C, TSKU, PZP, TGM1, TNC, ASPN, VWA5A, ADAMTS5, SPARC
Column: DataSheet1.xlsx-TF_direct_targets_matrisome-Unnamed_15
Caption: Click here for additional data file

Genes (326): THBS2, TP53, ADAMTS14, VCAN, LIF, FGF4, ADAMTSL1, ADAMTS18, CLEC18B, OSM, VWCE, TNFSF10, CSPG4, COL4A6, LGALS7, MBL2, SDC4, FBLN1, PLXNB2, FGF14, SDC1, S100A3, SULF2, S100A2, WNT16, MMRN2, LAMC3, ADAMTS6, WNT4, WNT3A, BMP2, CRIM1, NTNG2, NTN4, SLIT3, ADAMTS13, IL19, HAPLN3, BDNF, MUC5AC, TGM1, FBLN5, PRSS12, NID1, PGF, FNDC1, CXCL10, MMP28, MMP14, IFNK, TNFSF8, THBS1, CCL4, MEGF11, ACAN, CCN1, SVEP1, FGF7, VWA5B2, COL5A1, KITLG, SMOC1, S100A5, FRZB, IHH, WNT7B, ADAM12, GDF15, RELN, SEMA6A, CD109, ADAMTSL4, CSF2, PAPPA, COL12A1, BMP8A, COL4A5, PLXNA1, SLIT2, FGF1, ADAM22, COL8A2, KY, IFNG, ADAM19, SLIT1, COL11A2, COL18A1, SPOCK1, FNDC7, WNT8B, MEGF9, WNT7A, ST14, ZPLD1, FST, TSPEAR, TGM6, SPON2, CLEC9A, IL11, P3H2, IL7, ADAM21, NRG4, CELA3A, COL24A1, IGF2, PLOD2, TGM3, EYS, WNT3, INTS6L, COLQ, GPC5, ADAMTS3, COL5A2, BMP5, ADAM15, SERPINA3, VWC2L, FAM20C, COL1A1, PLXNB1, COL13A1, COL2A1, MEPE, ADAMTS2, CSF1, SFRP5, NYX, FGF12, PDGFC, TGFB2, GPC1, IL1B, COL26A1, NTN1, SHH, MEGF10, CCL28, CPN2, COL6A3, CILP, C1QL1, VEGFD, LAMC2, S100A6, WNT10B, IGFBP5, OTOG, P4HA1, CTF1, MFGE8, FGF2, PDGFA, CBLN2, WNT5A, BMP7, HPSE, TCHH, NID2, CXCL1, FGF5, SEMA5A, FGF8, LOX, HPSE2, OGFOD2, IGFBP7, CRISPLD2, SCUBE1, RSPO3, HTRA1, PAPLN, EGFL7, MFAP4, S100A4, ADAM8, SPON1, PLXNA2, S100A10, WNT9B, WNT1, THBS4, COLEC12, IL15, TGFA, SRGN, LOXL4, COL4A3, FGF9, TPO, ANXA2, DHH, WNT8A, CCL3, PLXDC1, IL25, MATN1, TSKU, HYAL1, WNT11, HYAL2, PCSK6, NGF, ELFN1, NRG3, GPC2, BMPER, HYAL3, CCL23, CXCL11, SEMA3C, CCBE1, COL4A1, ADAMTS19, MUC19, ADAMTS16, CRELD1, MDK, CLEC4E, TNFSF11, FGF16, NTNG1, NODAL, FAM20A, GREM1, TGFBI, LAMA5, SMOC2, CBLN1, LTBP2, CTSD, PRSS2, FAM20B, TNR, WNT9A, CRELD2, NRG1, FBLN2, GPC4, CTSW, FGF18, CTSB, PODNL1, LOXL3, LTBP1, SEMA5B, C1QTNF7, HGF, POSTN, FREM2, COL27A1, IGFBP4, SERPINB1, FGFBP1, TLL1, NELL2, TIMP3, HSPG2, GPC6, GDF7, SERPINE2, HCFC2, COL23A1, VEGFA, NELL1, SEMA6C, TLL2, SERPINF1, GDF6, MMP2, SEMA3A, ASTL, CHAD, TNC, ANGPTL2, C1QL2, ANXA1, FGF3, FNDC8, EFEMP2, LAMA2, ANXA8, ADAMTS20, THSD4, CLEC1A, HGFAC, CRLF1, ADAM30, MATN3, CSTA, GDF3, SEMA3E, FBN2, PLXND1, COL8A1, PLXDC2, FBN1, COL9A3, C1QL3, BCAN, INHA, ADAMTS5, OGN, CCN6, FGF10, ANXA5, SCUBE3, GDNF, PXDN, VWF, PODN, GPC3, FGFBP3, BRINP2, PDGFB, BMP6, IBSP, ANXA6, LAMA1, VWC2, EGFLAM, ELFN2, GAS6
Column: DataSheet1.xlsx-TF_direct_targets_matrisome-Unnamed_16
Caption: Click here for additional data file

Paper: PMC9301135 (part 1 of 7)
